Paper: PMC3117005
Gene lists read by software from the paper's tables and supplementary files (Rummagene). Names were converted to human gene symbols, whatever the organism studied; row order is not kept.

Column: de0302_0070.nxml--GPAT_Isoforms
Caption: with CT values of ∼24–25 for GPAT-1, ∼23–24 for GPAT-3, and ∼27–28 for GPAT-4 (**Table 1**)  CT values of GPAT, Lipin and DGAT isoforms in human keratinocytes and mouse epidermisGPAT1GPAT2GPAT3GPAT4Lipin-1Lipin-2Lipin-3DGAT1DGAT2
Genes (6): DGAT1 DGAT2 GPAM GPAT2 GPAT3 GPAT4
